Paper: PMC12492934
Source: Rummagene, which extracts columns of genes from supplementary tables. Genes are given as human symbols even where the study used another organism, and not in the table's order.

Column: 12934_2025_2829_MOESM2_ESM.xlsx-DNA_parts-Gene_Name
Genes (5): BAAT CDO1 CSAD FMO1 SLC27A5
